Paper: PMC4375079
Source: Rummagene, which extracts columns of genes from supplementary tables. Genes are given as human symbols even where the study used another organism, and not in the table's order.

Column: db140703.nxml--Gene
Caption: genes were removed from GSEA to correct for physical clustering along the genome (see **Table 4**)  Top-ranked antidiabetes target genes above enrichment cutoff based on their DIAGRAMv3 T2D gene association P valuesIDEPPARGKCNJ11*ABCC8*GIPACSL1IRS2GLP1RGLP2RNFKB1ADIPOQCXCL9†CXCL11†CXCL10†SLC2A2TRIB3GAAGAB1VCAM1NGFCPT2NFKB2DDIT3GRPSLC2A4TAC1SLC22A1ADIPOR1SLC2A3GIPRAMY2ACPT1AFOXO1HSD11B1ACACACCL22PTGS1PIK3CASLC2A5PDX1SCARB1PPARDCPA1IAPP
Genes (42): CXCL9, IDE, GIPR, CPT1A, GAB1, GIP, GAA, CXCL11, SLC2A4, FOXO1, NFKB1, PIK3CA, PPARG, CPA1, CPT2, HSD11B1, PTGS1, IRS2, DDIT3, ACACA, SLC2A5, ADIPOQ, PDX1, ACSL1, SCARB1, SLC22A1, ADIPOR1, NFKB2, CXCL10, GLP2R, IAPP, NGF, PPARD, SLC2A2, CCL22, AMY2A, TAC1, VCAM1, SLC2A3, GLP1R, GRP, TRIB3

Column: supp_db14-0703_DB140703SupplementaryData2.xls-Suppl_Table_2-Supplementary_Table_2_Summary_statistics_of_top_ranked_anti-diabetes_target_genes_enriched_by_2-fold_for_T2D_associations
Caption: Supplementary Data
Genes (39): PDX1, VCAM1, GAB1, CPA1, NFKB2, SLC22A1, DDIT3, NFKB1, NGF, SLC2A4, SLC2A5, PTGS1, PPARG, IDE, PPARD, GRP, ACSL1, GIP, IRS2, ADIPOR1, CPT2, SCARB1, ADIPOQ, AMY2A, GIPR, TAC1, SLC2A2, GLP2R, PIK3CA, GLP1R, TRIB3, SLC2A3, FOXO1, HSD11B1, ACACA, CPT1A, GAA, CCL22, IAPP

Column: supp_db14-0703_DB140703SupplementaryData2.xls-Suppl_Table_4-Supplementary_Table_4_Gene_P-values_of_top_ranked_TZD_target_genes_enriched_by_2-fold_for_LDL_cholesterol_associations
Caption: Supplementary Data
Genes (21): CPT1A, NOS2, PPARG, ABCA1, SCARB1, PPARA, ADIPOR2, ADIPOR1, APOA1, APOC3, MMP9, SLC27A1, SLC2A4, CPT1B, NFKB2, ADIPOQ, VCAM1, TNF, PPARD, PIK3R1, IRS2
